Gene lists read by software from the paper's tables and supplementary files (Rummagene). Names were converted to human gene symbols, whatever the organism studied; row order is not kept.

Genes (36): MCM10, COL1A2, ADAMTS5, PTX3, RNASEH2A, SHCBP1, HMGB2, CCNE2, ANLN, CDC6, PBK, NCAPH, BIRC5, BUB1, E2F7, RAD51AP1, DNMT1, USP1, TCF19, CCNA2, MKI67, COL3A1, BRIP1, APOBEC3B, BARD1, BUB1B, UBE2C, BCL2L12, HELLS, BRCA1, E2F8, GTSE1, RAD51, FBXO5, PCNA, MICB
Column: v1.xml-Table_1-Gene_Symbol

Genes (5): B2M, CCNE2, CDC6, COL1A2, COL3A1
Column: v1.xml-Table_2-Gene_Symbol; v1.xml-Table_3-Target_Gene

Paper: PMC2813893
